Paper: PMC4684904
Source: Rummagene, which extracts columns of genes from supplementary tables. Genes are given as human symbols even where the study used another organism, and not in the table's order.

Column: mmc6.xlsx-Supplementary_Table_5_-_IMS_gen-Supplemental_Table_5_11-gene_influenza_meta_signature_IMS
Caption: Table S5. Effect Size and FDR Influenza Meta-signatureRefers to Figure 3
Genes (11): CD38, HERC5, HERC6, IFI6, IFIH1, LGALS3BP, LY6E, MX1, PARP12, RTP4, ZBP1

Column: mmc5.xlsx-ESFishger_FDR_005_127_up_genes-Supplementary_Table_4_Differentially_expressed_genes_in_influenza_infection_at_FDR_0_5
Caption: We identified 127 genes (FDR < 0.5%) as significantly overexpressed (**Table S4**)  Table S4. List of 127 Genes Overexpressed in Influenza Infection at FDR < 0.5%Refers to Figure 3
Genes (125): ADPRH, AFG2B, APOL2, APOL6, ARF4, ATF3, ATP5MC3, BLVRA, BST2, BTG3, CAPN2, CASP7, CD38, CDKN1A, CMTR1, CUL1, CXCL10, CYP2J2, CYP51A1, DDX60, DEPP1, DHX58, DNM1L, DRAP1, DUSP5, EHD4, EIF2AK2, EMC7, EMP1, EPHB2, FADS1, FEN1, FHL2, GADD45B, GBP1, GCH1, GPD2, H1-10, H2BC9, HERC5, HERC6, HESX1, IFI27, IFI35, IFI44, IFI44L, IFI6, IFIH1, IFIT1, IFIT2, IFIT3, IFIT5, IL15RA, IRF7, ISG15, JUP, KCTD14, KIF23, LAP3, LGALS3BP, LILRB4, LY6E, MAD2L1BP, MDK, MICB, MIIP, MRPL44, MT1F, MTHFD2, MX1, MYL12A, NAPA, NSL1, OAS1, OAS2, OAS3, OASL, P2RY6, PARP12, PDHX, PGAP1, PHF11, POMP, PSME2, RAB8A, RBMS2, RPS6KC1, RRAS, RRM2, RSAD2, RTCA, RTP4, SAMD4A, SCARB2, SCO2, SEPTIN4, SERPING1, SLC43A3, SPATS2L, SQLE, ST7L, STAT1, TAP1, TBPL1, TCEAL9, TMED1, TMEM51, TMPO, TNNT1, TRIM5, TRMT5, TSC22D1, TUFT1, TXNL4B, UQCR10, UQCRFS1, XAF1, XK, XPNPEP1, YWHAE, ZBP1, ZCCHC2, ZNF267, ZNF460, ZWILCH

Column: mmc3.xlsx-MVS_effectsizes_by_datasets_txt-Supplemental_Table_2_List_of_genes_in_meta-virus_signature_MVS
Caption: 235 underexpressed, p < 3 × 10−5, FDR < 1%; Figure 1 A and **Table S2**  Table S2. Effect Size of MVS GenesEffect size for each MVS gene in discovery and validation cohorts are provided. Summary effect size for each gene in discovery and validation cohorts are also provided. Refers to Figure 1
Genes (386): AACS, ACP2, ACSL1, ADM, AKT3, AKTIP, ALKBH1, ANAPC2, ANKZF1, ANXA2, ANXA2R, ANXA3, APH1A, APOBEC3A, AQP9, ARF4, ARHGAP45, ARL8B, ARMCX2, ATG3, ATMIN, ATP6V1E1, ATP8B4, AZU1, BACE2, BAG4, BAMBI, BANF1, BCAT1, BCL2A1, BCL2L11, BCL3, BCL6, BIRC5, BPI, BRD8, BTBD7, BUB3, C1QC, C3orf18, CACNA2D2, CAMP, CAPN12, CASP7, CBFA2T2, CCL2, CCNQ, CCNYL1, CCR7, CD180, CD248, CD27, CDHR3, CDK13, CDT1, CEACAM8, CENPN, CEP55, CEP68, CEP85L, CES1, CHMP2B, CHMP5, CHMP7, CHSY1, CIITA, CLC, CLDND2, CLIC1, CMPK2, CMTM5, CNOT6L, COIL, COQ10A, CPEB2, CREG1, CRYGS, CSNK2A2, CTSA, CTSG, CYB561A3, CYP2U1, CYTH1, DCUN1D4, DDB1, DDX19A, DEDD, DEFA4, DEPP1, DGKQ, DLEC1, DNAJA1, DNASE1L3, DNTTIP1, DOK2, DOK3, DPH2, DPH3, EEF1D, EFHC1, EIF1B, EIF2B4, ELL2, EMC1, ENO3, EPHX2, EPRS1, ERCC3, ERCC6, ERP29, ETF1, EVI2B, EXOC2, EXOC6, EXT2, EZH1, FAM20A, FAM8A1, FASTKD4, FBLN5, FCRL2, FCRLA, FOXM1, FURIN, FUT4, FXR1, GADD45G, GATD3, GCN1, GDE1, GIMAP1, GLA, GLG1, GNA15, GNAQ, GOLGA8B, GPCPD1, GPER1, GRINA, GRN, GSTO1, GYG1, H1-0, H2AZ1, HDAC1, HDAC4, HJURP, HLA-DPB1, HMMR, HS2ST1, IDI1, IFI30, IFITM1, IFITM2, IFITM3, IGFBP2, IGIP, IKBKB, IKZF1, IKZF3, IL21R, IL7R, INTS10, INTS12, INTS3, ITGB7, KDM1A, KIF15, KIF23, KIF2C, KLHDC3, KLHL13, KLHL2, KLHL24, KLRB1, KLRD1, KLRG1, KRABD5, KRIT1, KRT73, LAMA5, LAPTM4A, LARP1, LCN2, LGALS1, LOXL3, LRBA, LTBP3, LUC7L, LYRM7, MAF, MAFB, MAN2B1, MAP1LC3B, MAP3K12, MAP3K4, MARCHF9, MC1R, MCU, METTL13, METTL3, METTL8, MFSD6, MICU1, MIER1, MKS1, MLEC, MMD, MMS19, MOSMO, MS4A2, MYL12A, NAPA, NAPG, NBAS, NBPF3, NCOA3, NFATC2IP, NFIL3, NIPA1, NIPAL3, NOPCHAP1, NPIPB15, NQO2, NUCB1, OARD1, OASL, OBI1, OGFOD1, OLR1, ORC6, ORM1, ORM2, PABPC4, PALLD, PAN2, PAOX, PAQR4, PAQR8, PARP1, PDE3B, PEF1, PEX11B, PFKFB4, PICALM, PIGN, PIGP, PIK3R1, PILRB, PITPNC1, PIWIL4, PLIN3, PLK1, PLPP5, POMP, PRC1, PREPL, PRF1, PRKAB2, PRKD3, PRKDC, PRMT2, PRPSAP1, PRSS23, PSKH1, PSMD1, PTPN4, PUF60, QKI, RAB11FIP3, RAB40B, RAB5C, RABL2A, RAD23B, RALGDS, RANGAP1, RAP2C, RASA3, RASSF5, RBM15B, RBM25, RCC1L, RILPL2, SAR1B, SAT1, SCAND1, SCO2, SDAD1, SDE2, SDF4, SDHB, SEC24C, SFI1, SH2B1, SHQ1, SIDT1, SIGLEC1, SIPA1, SIRPA, SLC25A45, SLC39A11, SLC46A3, SLPI, SMYD2, SOCS3, SOCS6, SOD2, SPPL2A, SPTLC1, SRGN, SRP19, SRPK2, SRSF1, SSR2, ST3GAL1, STIM2, STK11IP, SUB1, SUCNR1, SUPT16H, SYAP1, TAF1, TBC1D14, TCEAL9, TDRKH, TFCP2, TLN1, TLR1, TLR2, TMEM123, TMEM147, TMEM18, TMEM181, TMEM63A, TP53I13, TPR, TRAF3IP3, TRAF5, TRIB2, TRIM28, TRIP13, TRMU, TRPS1, TSG101, TSHZ1, TUBD1, TULP3, TXN, TYK2, UBALD2, UBE2L6, UPF3A, USP11, USP21, USP31, USP53, UST, VAMP3, VAMP5, VGLL4, VPS13A, VRK2, VSTM1, WDR26, WDR6, YPEL1, YWHAE, ZC3H12A, ZCWPW1, ZFP3, ZHX2, ZMAT3, ZMYM6, ZMYND11, ZMYND19, ZNF280B, ZNF30, ZNF335, ZNF398, ZNF404, ZNF410, ZNF419, ZNF436, ZNF548, ZNF623, ZNF823
